Gene lists read by software from the paper's tables and supplementary files (Rummagene). Names were converted to human gene symbols, whatever the organism studied; row order is not kept.

Genes (58): BCL6, CCL2, CCR7, CCR8, CD163, CD19, CD2, CD3D, CD3E, CD68, CD69, CD79A, CD86, CD8A, CD8B, CTLA4, CX3CR1, CXCR6, DUSP4, FCGR3A, FGFBP2, FOXP3, GATA3, GZMA, GZMB, GZMK, HLA-DPA1, HLA-DPB1, HLA-DQB1, HLA-DRA, IFNG, IL10, IL13, IL17A, IL21, IRF5, ITGAE, KIR2DL1, KIR2DL3, KIR2DL4, KIR2DS4, KIR3DL1, KIR3DL2, KIR3DL3, LAG3, LEF1, MS4A4A, MYADM, PDCD1, SELL, STAT1, STAT3, STAT4, STAT5A, STAT5B, STAT6, TCF7, VSIG4
Column: MCO2-2-69-s002.docx-5-Table_S7_Correlation_analysis_between_ACE2_and_relate_genes_and_markers_of_immune_cells_1
Caption: Supporting Information  Click here for additional data file

Paper: PMC8014155
